Paper: PMC7155235 (part 2 of 2)
Source: Rummagene, which extracts columns of genes from supplementary tables. Genes are given as human symbols even where the study used another organism, and not in the table's order.

Column: mmc5.xlsx-Sheet1-Unnamed_2
Caption: on the transcriptional response to vemurafenib in A375 cells (Figures S5C and S5D, and **Table S4**)  Table S4. List of 1,117 Probes (Figure S5C), Related to Figure 5
Genes (705): ABAT, ABCA1, ABCA13, ABHD17C, ACADSB, ACOT13, ACSL4, ACTA2, ADGRF1, ADGRL4, ADM, ADRB2, AEN, AGFG1, AHCTF1, AHNAK2, AJAP1, AKR1B10, ALDH1A3, ALDH1L2, ALDH3B1, ALDH6A1, ALPK2, AMIGO2, AMOTL1, AMOTL2, ANK3, ANKEF1, ANKRA2, ANKRD1, ANXA10, AQP3, ARHGAP12, ARHGAP21, ARHGEF28, ARID5B, ARIH2, ARMCX3, ARNT2, ARRDC3, ARRDC4, ASNS, ATF3, ATF4, ATP2B1, AUTS2, AVL9, B3GNT7, B4GALT6, BAG3, BASP1, BCAR3, BCAT1, BCL2L1, BDNF, BHLHE40, BHLHE41, BICD1, BKGD, BLTP3A, BMP2, BNC2, BNIP3L, BTG2, C11orf71, C12orf76, C3, C5orf22, C5orf24, C6orf141, C8orf58, CAMTA2, CARD6, CBLB, CBS, CBX2, CCDC102B, CCN1, CCN2, CCND1, CCNE2, CCNG2, CCNJ, CCNY, CD24, CDC25A, CDC42, CDC42EP2, CDC42EP3, CDC6, CDH19, CDKN1A, CDKN2D, CEBPG, CEMIP, CEMIP2, CFAP20, CFAP263, CHAC1, CHMP2B, CHRDL1, CHST11, CHST2, CHSY1, CIITA, CITED2, CLU, CMTM3, CNKSR2, COL1A1, COL4A5, COL5A1, CORO2B, CRY1, CSGALNACT1, CTBS, CTH, CTPS1, CUX1, CXCL1, CXCL8, CYB5D2, CYB5R2, CYP1A1, CYP1B1, DBP, DBT, DCAF10, DCK, DCP2, DDHD1, DDIT3, DDR2, DDX17, DENND5B, DIO2, DISP1, DLC1, DMRT2, DNAJB2, DNMBP, DSC2, DSP, DTL, DUSP1, DUSP4, DUSP5, DUSP6, DUSP7, DYNC1LI2, DYRK2, E2F7, ECM2, EFEMP1, EFNA1, EGFR, EGLN3, EGR3, EHD1, EIF4EBP2, ELK3, EMP1, ENC1, EPHA2, EPHA7, ERGIC2, ERO1B, ERRFI1, ESM1, ETFRF1, ETS1, ETV1, ETV4, ETV5, EXOSC4, F2R, F2RL1, F3, FABP7, FAM107B, FAM111B, FAM13A, FAM20C, FAM217B, FAM43A, FAXDC2, FBXO6, FGF1, FGF13, FGF2, FGFR1, FHL2, FHOD1, FJX1, FKBP2, FLCN, FLG, FLRT3, FLT1, FLVCR1, FMNL2, FN1, FNDC3A, FOSL1, FOXC2, FOXD1, FOXD3, FRMD4A, FRMD4B, FST, FXYD3, FZD1, FZD8, G3BP1, GABARAPL1, GABRB3, GALNT10, GASK1B, GATA3, GBP2, GCH1, GDF15, GKAP1, GLIPR1, GLMP, GNE, GPATCH2, GPC6, GPNMB, GPRC5A, GPX3, GPX8, GRAMD1B, GRAMD2B, GRK5, GRPEL1, GRSF1, GSAP, GTPBP1, H2AC6, H2BC21, H2BC5, HAPLN1, HAS3, HASPIN, HBEGF, HBP1, HEATR5A, HECW2, HES1, HEY1, HHEX, HIPK2, HIVEP3, HK2, HMGA2, HMGCL, HMGCS2, HOXA3, HOXB13, HOXB2, HS3ST1, HSPB8, ID2, ID3, IER2, IER3, IFIT1, IFRD1, IFT56, IGF2BP2, IGFBP3, IL11, IL13RA1, IL17RD, IL24, IL6ST, IL7R, IMPA1, IMPACT, INAVA, INHBA, INPP5F, IPPK, IQGAP2, IRAK2, IRS1, ISG20L2, ITGA1, ITGA2, ITGA4, ITGA6, ITPRID2, ITPRIP, JAG1, JDP2, JUN, KBTBD8, KCNJ2, KCNN4, KCTD15, KCTD18, KIAA0040, KIF21B, KIZ, KLF2, KLF4, KLF6, KLF9, KLHDC8B, KLHL15, KLHL24, KLHL27, KRCC1, LARP6, LDLR, LDLRAD3, LEF1, LETM1, LETMD1, LGR4, LIF, LIN28B, LONRF3, LOXL4, LRATD2, LRCH1, LRRC17, LSM11, LUM, LURAP1L, LYPD3, MACF1, MAFF, MAFK, MALT1, MAML3, MANSC1, MAP2, MAP3K5, MAPK6, MARCHF4, MAT2A, MBNL1, MCC, MCFD2, MCL1, MCM10, MCMBP, MCPH1, MET, MFSD2A, MGAT5, MGP, MICAL3, MLPH, MMP1, MNAT1, MOB4, MOK, MSX1, MSX2, MT-ND6, MTAP, MTUS1, MYBL1, MYC, MYO1E, NANOS1, NCALD, NEDD4L, NEFL, NEK6, NET1, NETO2, NFATC2, NHSL1, NIBAN1, NOL7, NPAS2, NPTX2, NRP1, NT5E, NUB1, NUP58, NUP98, NUPR1, ORAI3, OTUD4, PAG1, PBX1, PBXIP1, PCDH10, PCDH18, PCDH7, PCMTD1, PCSK1, PDE4B, PDE6D, PDK4, PDLIM4, PDP1, PDP2, PDZD2, PFKFB3, PHC2, PHF10, PHF21A, PHGDH, PHLDA1, PHLDA2, PHYH, PIGA, PIGV, PIK3CD, PITX2, PLAT, PLAUR, PLD1, PLD6, PLEC, PLEKHA3, PLEKHB2, PLK4, PLP1, PLXNC1, PMAIP1, PMEPA1, PNP, PNRC1, POGK, POU2F1, POU3F2, PPARG, PPARGC1B, PPP2CA, PPP2R2B, PREP, PRKAG2, PRKCE, PRMT2IP, PROSER2, PRR16, PRRX1, PSAT1, PSIP1, PSPH, PTBP3, PTEN, PTHLH, PTK2, PTPN12, PTPN14, PTPN3, PTPRG, PTPRJ, PTPRR, PTX3, PXYLP1, RAB20, RAB26, RAB27B, RAB39B, RAB40B, RAB7B, RAPH1, RASEF, RASSF3, RBM12, RBM43, RBMS2, RBPJ, RC3H2, RCAN1, RELL1, RFC3, RFXAP, RGS16, RGS4, RHOBTB3, RIPK4, RIT1, RND3, RNF145, RNF182, RNFT1, ROBO4, ROCK2, ROR1, RPRM, RSBN1, RSRP1, RUNX3, RWDD1, S100B, S100P, SAMD11, SAMD4A, SAV1, SCARA5, SCML1, SEL1L3, SEMA3C, SENP8, SERINC5, SERPINA3, SERPINB8, SERPINF1, SERTAD4, SESN1, SESN2, SETBP1, SFXN1, SGK1, SH2B3, SH3RF3, SHB, SHC4, SHISA2, SHROOM2, SIAE, SINHCAF, SIX1, SLAIN1, SLC14A1, SLC16A4, SLC17A5, SLC1A1, SLC1A4, SLC20A1, SLC24A1, SLC25A32, SLC25A37, SLC26A2, SLC2A1, SLC2A3, SLC35G1, SLC36A1, SLC38A1, SLC39A11, SLC43A3, SLC4A7, SLC50A1, SLC7A1, SLC7A11, SLC7A5, SLCO4A1, SLFN5, SMAD3, SMAD9, SMAGP, SMIM14, SMTN, SMURF2, SNAP25, SNAPC1, SNTB1, SOCS3, SOX11, SOX2, SOX4, SPCS2, SPG11, SPRED1, SPRED2, SPRY2, SPRY4, SPSB2, SRFBP1, SSBP2, SSH1, ST3GAL1, ST3GAL4, ST3GAL5, ST8SIA4, STAMBPL1, STC1, STC2, STK17A, STK17B, STMN1, STON1, SUOX, SVIL, SYBU, SYNC, SYNE3, SYNJ2, SYNM, SYNPO, SYTL5, TAF5L, TBC1D31, TBL1X, TBX3, TCN1, TEAD1, TEF, TEX30, TFAM, TFAP2B, TFAP2C, TFPI, TFPI2, TGFA, TGFBR2, TGOLN2, THAP2, THBS1, THSD4, TIMP3, TIPARP, TLCD2, TLE4, TLNRD1, TLR3, TLR4, TM4SF1, TM4SF18, TMEM100, TMEM117, TMEM129, TMEM135, TMEM158, TMEM167B, TMEM187, TMEM200A, TMEM33, TMEM42, TMEM47, TMF1, TMT1A, TNFAIP3, TNFRSF10A, TNFRSF11B, TNFRSF21, TNFSF9, TNIK, TOX2, TP53INP1, TPM3, TPST1, TRAF3, TRIB1, TRIB2, TRIB3, TRIM5, TRIM6, TRIM69, TRIQK, TRMT1L, TSC22D3, TSHZ1, TSPAN14, TUBB2B, TUBE1, TWF1, U2AF1, UAP1, UBALD2, UBASH3B, UBE2K, UBE2QL1, UGCG, UHRF1, URB2, USP53, UTP15, VAMP3, VAT1L, VAV3, VDR, VEGFA, VEGFC, VGLL3, VLDLR, VSNL1, WIPF1, WNK4, WT1, WWTR1, YBEY, YPEL2, YPEL5, YRDC, YWHAH, ZBED3, ZC3H12C, ZCCHC24, ZDHHC5, ZEB2, ZFP36L2, ZFP42, ZFP69B, ZFP90, ZKSCAN1, ZMYM5, ZNF365, ZNF367, ZNF436, ZNF451, ZNF608, ZNF697, ZNF738, ZNF844

Column: mmc9.xlsx-Sheet1-Unnamed_2
Caption: ASNS, PSAT1, and PSPH that are well-known ATF4 targets involved in amino acid metabolism (**Tables S8**)  Table S8. List of 432 Probes, Related to Figure 6E
Genes (277): AJAP1, AJUBA, ALDH1L2, ALPP, AMIGO2, AMOTL2, ANKRA2, ANKRD11, ANKZF1, ANPEP, APOL6, ARHGEF2, ARID5B, ASAP1, ASNS, ATF3, ATOSA, ATXN3, BBIP1, BCAT1, BET1, BEX2, BICD1, BLTP3A, BNIP3L, BSDC1, BTG1, C5orf46, CALHM2, CAMK2N1, CAMTA2, CBLB, CBS, CBX7, CCDC102B, CCDC28A, CCN1, CCN2, CCND1, CCNG2, CCNJ, CDC25A, CDC25C, CDC42SE1, CDH19, CEBPB, CEBPG, CHAC1, CHMP1B, CILK1, CITED2, CLIC4, CLIP4, CNR1, COQ8A, CRISPLD1, CT83, CTDSP2, CTH, CYB5D2, DAAM2, DAB2, DCBLD1, DDIT3, DDR2, DENND5B, DIO2, DKK1, DNASE2, DUSP10, EAPP, ECM2, ERRFI1, ETS1, F2R, F2RL2, FBXL20, FOSL2, FOXN3, FRAT2, FST, FYN, GABARAPL1, GADD45B, GARRE1, GDF15, GLYCTK, GPCPD1, GPRC5A, GPT2, GPX8, GRK5, GRK6, GTPBP2, HAPLN1, HBP1, HEATR1, HECA, HERPUD1, HMOX1, HOXB9, HSPA13, HSPA2, ID1, ID2, IER2, IER5L, IFRD1, IGF1R, IGFBP3, IL7R, ING4, INHBA, INHBE, INPP4B, IQGAP2, IRF2BP2, IRS2, ITGB8, JADE1, JDP2, JMJD6, JMY, JUN, JUND, KIF21B, KLF2, KLF4, KLF6, KLF7, KLF9, KLHDC2, KLHL23, KLHL5, LARP6, LDLR, LMO4, LRATD2, LURAP1L, LZTFL1, MAP4, MARCKS, MARF1, MBNL2, MDM4, MECOM, MED20, MID1IP1, MITF, MKNK2, MOAP1, MOSPD2, MTHFD2, MXD3, NBR1, NCOA7, NEFL, NEXN, NFIL3, NFKBIZ, NIBAN1, NNMT, NRG1, NUPR1, OTUD1, OTUD5, PANK1, PAQR8, PAWR, PBX1, PDK4, PHGDH, PHLDA1, PLAC8, PLCB4, PLD3, PMAIP1, PNPLA8, PNRC1, PPM1B, PPP1R15A, PRR16, PRRC2C, PSAT1, PSEN1, PSPH, PTGR3, PXK, PYCR1, RAB39B, RAB40B, RALGPS2, RB1CC1, RBBP6, RBM26, RCAN1, RECQL5, RHOB, RMI2, RNF44, RSBN1, S100A10, S100P, SAMD11, SAMD9, SASH1, SEPSECS, SERINC1, SERPINA3, SESN2, SHMT2, SIPA1L2, SIX5, SLC16A4, SLC1A4, SLC1A5, SLC29A3, SLC35B4, SLC38A2, SLC43A1, SLC6A15, SLC7A11, SLFN5, SLITRK6, SLU7, SMAD9, SMC4, SMIM14, SON, SOS2, SPEN, SRRM2, STC2, SYBU, SYTL2, TBC1D9, TCF7L2, TES, TESK2, TFDP2, TGFB2, TGIF1, THRB, TLE4, TMEM268, TMEM64, TNFRSF10A, TNFRSF10B, TP53, TRIB1, TRIB3, TRIM2, TSC22D3, TUBE1, TUFT1, TXNRD1, UBALD2, UCP2, UGCG, UTY, VEGFA, VEGFC, VEPH1, VLDLR, WARS1, WDR45, WDR48, XBP1, YPEL5, ZBED3, ZBTB10, ZC2HC1A, ZCCHC10, ZCCHC2, ZFP36L1, ZFP69B, ZNRF3

Column: mmc8.xlsx-Sheet1-Table_S7_List_of_107_genes_related_to_Fig_5C
Caption: BRAF V600 mutation in human melanomas. NES, normalized enrichment score. For gene lists, see **Table S7**  Table S7. List of 107 Genes, Related to Figure 5C
Genes (104): ACSL4, ALDH1L2, ANO3, ARIH2, ASNS, ATF3, AUTS2, BCAT1, BLTP3A, BNIP3L, CAMTA2, CARS1, CBS, CCN1, CCNE2, CDC6, CEBPB, CEBPG, CHAC1, CHMP2B, CLIC4, CTDSP2, CTH, CTPS1, DCP2, DYNC1LI2, ECM2, FAM107B, FAM217B, FKBP2, FNDC3A, FST, GALNT10, GPC6, GPT2, GPX8, GRB10, GRSF1, GTPBP1, HERPUD1, HOXB9, IFT56, IGFBP3, ITGA4, ITPRID2, JDP2, KLF4, KLHL15, LDLRAD3, LIN28B, LONRF1, MAP1B, MAPK6, MBNL1, MCFD2, ME1, MID1IP1, MTHFD2, NR3C1, NT5DC3, NUB1, NUP98, NUPR1, PDE6D, PHGDH, PLEKHA3, PMAIP1, PPP2R1B, PSAT1, PSIP1, PSPH, PTPRG, RAB39B, RBPJ, RWDD1, SCML1, SESN2, SFXN1, SHMT2, SLC1A4, SLC1A5, SLC38A1, SLC7A1, SLC7A11, SRFBP1, STC2, STMN1, SYNM, TAF5L, TBC1D5, TFAM, TGOLN2, TMF1, TRIB3, TUBE1, TWF1, VAMP3, VEGFA, VLDLR, XBP1, YARS1, YWHAH, ZFP69B, ZNF367
